Source: Rummagene, which extracts columns of genes from supplementary tables. Genes are given as human symbols even where the study used another organism, and not in the table's order.

Genes (11): HNF4A, TP63, KRT5, B2M, SCGB3A2, MUC16, MUC5B, NKX2-1, SCGB1A1, MUC5AC, FOXJ1
Column: NIHMS1855103-supplement-2.docx-0-Gene
Caption: previous studies (Kerschner et al., 2020; Mutolo et al., 2018) and are listed in **Supplementary Table 1**

Paper: PMC9790179
